Source: Rummagene, which extracts columns of genes from supplementary tables. Genes are given as human symbols even where the study used another organism, and not in the table's order.

Genes (15): AFP ALB CER1 CREBBP CXCR4 CYP3A4 HHEX HNF4A KRT18 KRT19 NANOG POU5F1 PROX1 SOX17 TBX3
Column: SCI2016-8648356.nxml--Gene_symbol
Caption: (Cat. number 4444557, Life Technologies) and TaqMan Gene Expression Assays were used in RT-qPCR. **Table 1**  Summary of TaqMan Gene Expression Assays used in the study and on which days of the differentiation process they were appliedABCB11 (BSEP)ABCC2 (MRP2)AFPALBT (Brachyury)CER1CREBBPCXCR4CYP3A4HHEXHNF4AONECUT1 (HNF6)KRT18KRT19NANOGOCT4PROX1SERPINA1 (AAT)SLCD1B1 (OATP1B1)SLC10A1 (NTCP)SOX17TBX3

Paper: PMC4753346
